Paper: PMC5975921
Source: Rummagene, which extracts columns of genes from supplementary tables. Genes are given as human symbols even where the study used another organism, and not in the table's order.

Column: SC-007-C5SC03826J-s002.xlsx-Ident-Table_S1_-_1_426_newly_synthesized_proteins_were_identified_in_the_S_phase
Caption: Click here for additional data file
Genes (1416): A2M, AARS1, AARSD1, ABAT, ABCB1, ABCC2, ABCD3, ABCE1, ABCF1, ABCF2, ABHD10, ABI2, ACAA2, ACAD9, ACADSB, ACADVL, ACAT2, ACBD5, ACIN1, ACLY, ACO1, ACOT13, ACOT2, ACSF2, ACSL3, ACSL4, ACSL5, ACSS1, ACSS2, ACSS3, ACTA2, ACTB, ACTN1, ACTN4, ADAR, ADNP, ADPGK, ADSS2, AFDN, AFF1, AFG3L2, AFP, AGK, AGO2, AGPAT3, AGXT, AHCY, AHNAK, AHSA1, AIF1L, AIFM1, AIG1, AIMP1, AK1, AK2, AK3, AK5, AKAP1, AKAP8, AKAP8L, AKAP9, AKR1A1, AKR1B1, AKR1C3, ALDH18A1, ALDH1A1, ALDH1B1, ALDH2, ALDH3A2, ALDH4A1, ALDH5A1, ALDH6A1, ALDH7A1, ALDOA, ALG12, ALG6, ALKBH8, AMBP, ANAPC4, ANK1, ANKRD50, ANKRD66, ANOS1, ANXA11, ANXA4, ANXA5, ANXA6, AP1B1, AP2A1, AP2A2, AP2B1, AP2M1, AP3B1, AP3D1, APEX1, APMAP, APOB, APOH, APPL1, ARCN1, ARF3, ARFGAP3, ARFGEF1, ARHGAP1, ARHGAP18, ARHGEF18, ARID1A, ARID1B, ARL5B, ARL6IP1, ARMC1, ARMH3, ARPC1B, ARPC2, ARPC3, ARRB2, ASCC3, ASH2L, ASNS, ASPH, ATAD1, ATAD3B, ATE1, ATG4B, ATIC, ATP12A, ATP1A1, ATP1B1, ATP1B3, ATP2A2, ATP5F1B, ATP5F1C, ATP5MG, ATP5PO, ATP6V1A, ATP6V1E1, ATP6V1H, ATRAID, ATRN, ATXN10, ATXN2L, AURKAIP1, B2M, BAIAP2, BARD1, BAZ1B, BCAP31, BCL2L2, BCLAF1, BEND6, BMS1, BOD1L1, BPNT1, BPTF, BRIX1, BSG, BTF3, BTN3A1, BUB3, BZW1, C18orf32, C3, C4A, C4BPA, CA4, CABIN1, CAD, CALM1, CALML3, CALR, CAMK2D, CAND1, CANX, CAP1, CAPRIN1, CARS1, CAT, CBLL1, CBX1, CBX5, CCDC137, CCDC15, CCDC59, CCDC86, CCN1, CCN2, CCNA2, CCNB1, CCNB2, CCNH, CCNK, CCT2, CCT3, CCT4, CCT5, CCT6A, CCT7, CCT8, CCZ1, CD63, CD74, CDC25C, CDC42, CDCA8, CDK1, CDK13, CDK8, CDKN2AIP, CDV3, CEBPZ, CEMIP2, CENPB, CENPF, CENPM, CEP290, CERS5, CES2, CFAP20, CFB, CFDP1, CFI, CFL1, CHCHD2, CHCHD3, CHD2, CHD4, CHD7, CHKA, CHLSN, CHMP1B, CHMP2B, CHMP3, CHORDC1, CIRSR, CKAP4, CKAP5, CLASP1, CLIC1, CLIC5, CLINT1, CLIP2, CLPX, CLTC, CLU, CNN2, CNN3, CNOT1, CNOT10, CNP, COBLL1, COLGALT1, COPA, COPB1, COPG1, COPZ1, COX17, COX4I1, COX5B, COX6C, COXFA4, CP, CPSF6, CPT2, CR2, CRAT, CRKL, CRMP1, CRYL1, CRYZ, CS, CSDE1, CSE1L, CSNK1A1, CSRP1, CSTF1, CTNNA1, CTNNA2, CTNNAL1, CTNNB1, CTNNBIP1, CTNND1, CTPS1, CTSA, CTSB, CTSC, CTSD, CTSH, CUL1, CUL2, CUL3, CUL4B, CUL7, CWC15, CYBC1, CYP27A1, CYP3A7, CYP51A1, D2HGDH, DAAM1, DARS1, DBI, DCAF8, DCTD, DCUN1D2, DCXR, DDB2, DDOST, DDX1, DDX17, DDX18, DDX21, DDX23, DDX24, DDX27, DDX39A, DDX3X, DDX41, DDX42, DDX46, DDX5, DDX56, DDX6, DECR1, DEK, DENND4A, DERA, DHCR24, DHCR7, DHRS2, DHRS3, DHRS7B, DHX30, DHX37, DHX38, DHX8, DHX9, DICER1, DIDO1, DIP2B, DKC1, DLST, DNAJA1, DNAJA2, DNAJA3, DNAJB1, DNAJB11, DNAJB12, DNAJB14, DNAJC11, DNAJC19, DNAJC9, DNM2, DNMT1, DNTTIP2, DOCK3, DPP9, DSG2, DSP, DSTN, DVL3, DYNC1H1, DYNC1I2, DYNLL2, ECH1, ECHDC1, ECHS1, ECI2, ECPAS, EEF1A2, EEF1B2, EEF1D, EEF2, EFHD2, EFTUD2, EHBP1, EHHADH, EIF1AX, EIF2A, EIF2S2, EIF3CL, EIF3E, EIF3G, EIF3H, EIF3L, EIF4A1, EIF4A2, EIF4A3, EIF4B, EIF4E2, EIF4G1, EIF4G2, EIF5, EIF5B, ELAC2, ELAVL1, ELMOD2, ELP3, EMC8, EMG1, EML4, EML5, ENO1, ENO3, ENSA, EPB41L2, EPB41L3, EPHX1, EPN1, EPRS1, EPS8L2, ERBB3, ERGIC1, ERLIN2, ERO1A, ERP29, ERP44, ESD, ESF1, ESRRA, ETF1, ETFB, EVPL, EWSR1, EXOSC10, EZR, F5, FABP1, FADS2, FAF1, FAHD1, FAM169A, FAM50A, FANCI, FARP1, FASN, FBXO22, FBXO5, FDFT1, FDPS, FERMT2, FGA, FGB, FGG, FH, FKBP4, FLII, FLNA, FLNB, FLNC, FLOT1, FMNL2, FN1, FNDC3A, FOXK2, FOXP4, FSCN1, FTSJ3, FUBP1, FUCA1, GAK, GANAB, GAPDH, GBE1, GBF1, GCLC, GCN1, GDI2, GET3, GET4, GFM1, GFPT1, GGA3, GGH, GHITM, GIGYF2, GLB1, GLDC, GLG1, GLOD4, GLRX3, GLS, GLUD1, GMPR2, GMPS, GNB3, GNL3, GNL3L, GNPDA1, GOLGA5, GOT1, GOT2, GPC3, GPHN, GPT2, GPX4, GRB2, GREB1, GSN, GSR, GSTO1, GSTT1, GTF2F1, GTF2I, GTF3C1, GTF3C2, GTPBP1, GTPBP10, GTPBP4, GYG1, H1-0, H1-10, H1-2, H1-3, H1-4, H1-5, H2BC18, H3-3A, H3C1, H6PD, HADH, HADHA, HADHB, HAT1, HCFC1, HDGF, HDLBP, HECTD1, HERC2, HGS, HIBADH, HIBCH, HID1, HK2, HKDC1, HM13, HMGA1, HMGA2, HMGB1, HMGB2, HMGCL, HMGCLL1, HMGCS1, HMGN1, HMGN2, HMOX2, HNMT, HNRNPA2B1, HNRNPA3, HNRNPAB, HNRNPC, HNRNPD, HNRNPDL, HNRNPF, HNRNPH3, HNRNPK, HNRNPL, HNRNPM, HNRNPR, HNRNPU, HNRNPUL2, HP1BP3, HPD, HSD17B11, HSD17B12, HSD17B4, HSD17B7, HSDL2, HSP90AA1, HSP90AB1, HSP90B1, HSPA1A, HSPA4, HSPA5, HSPA8, HSPA9, HSPD1, HSPE1, HUWE1, HYOU1, IARS1, IARS2, ICMT, IDH1, IDH2, IDH3B, IDI1, IFITM3, IFT81, IGF1R, IGF2BP1, IGFBP1, IK, ILF2, ILF3, IMMT, IMPA2, IMPDH2, INA, IPO8, IQCB1, IQGAP1, IQGAP2, IST1, ITCH, ITIH2, ITM2B, ITPA, ITPR1, ITPR2, ITSN1, IVD, IWS1, JARID2, JUP, KALRN, KANK1, KANSL1, KATNA1, KDM1A, KDM2A, KDM3A, KDM4C, KEAP1, KHDRBS1, KHSRP, KIAA1217, KIF20A, KIF20B, KIF21A, KIF23, KIF2A, KIF2C, KIF4A, KIF5B, KIF7, KIFC1, KIN, KNOP1, KPNA2, KPNB1, KRIT1, KRT1, KRT18, KRT6C, KRT8, KTN1, KYAT3, LAP3, LARP1, LARP4, LASP1, LDHA, LDHAL6B, LEMD2, LENG8, LETM1, LIG1, LIMA1, LIN54, LMNB1, LMO7, LRCH3, LRP1, LRPPRC, LSS, LTN1, LUC7L3, LUZP1, LYPLA1, LYPLAL1, LZIC, MACROH2A1, MAGED1, MAGED2, MALT1, MAN1A1, MAN2C1, MAOA, MAP2K1, MAP2K7, MAP4, MAPKAPK2, MARK2, MARK3, MAST4, MAT1A, MAT2A, MATR3, MCCC2, MCM10, MCM3, MCM5, MCTS1, MDH1, MDH2, MED12L, MED16, MEPCE, MESD, METAP2, MFSD1, MGST1, MIA3, MICAL3, MICU1, MINK1, MIPEP, MIS18BP1, MKI67, MKLN1, MLEC, MMP21, MOB1B, MORF4L1, MOSPD2, MOV10, MPDU1, MPHOSPH10, MRPL13, MRPL3, MRPS18B, MRPS22, MRPS25, MRPS27, MRPS35, MRPS5, MRTFB, MRTO4, MSH6, MTA1, MTCH1, MTCH2, MTG1, MTHFD1L, MTIF2, MTPN, MTREX, MTTP, MTX2, MUL1, MVK, MVP, MYBBP1A, MYDGF, MYH10, MYH11, MYH14, MYH9, MYO15B, MYO1A, MYO1B, MYO1E, MYO5C, NAA35, NAA40, NAA50, NACA, NADK, NAP1L4, NAPA, NAPB, NARS1, NCAPD3, NCAPG, NDC80, NDUFA7, NDUFS1, NDUFS2, NDUFV3, NELFB, NEMF, NFXL1, NGEF, NIPSNAP2, NKAP, NME2, NMNAT3, NMT1, NNT, NOC2L, NOL6, NOL7, NOL9, NOLC1, NOP14, NOP16, NOP2, NOP56, NOP58, NPC2, NPM1, NQO1, NRAS, NRDC, NSF, NSUN5, NT5E, NUCLEOLIN, NUDC, NUMA1, NUP205, NUP98, NUSAP1, OAT, OCRL, OGDH, OLA1, OMA1, ORMDL2, OS9, OSBPL10, P4HA1, P4HB, PA2G4, PABPC1, PABPC4, PACS1, PACSIN2, PAFAH1B1, PAICS, PAK2, PAM, PAPOLA, PAPSS1, PARD3, PARK7, PARP1, PCBP4, PCID2, PCK1, PCYOX1, PCYT2, PDAP1, PDCD11, PDCL3, PDE12, PDHA1, PDIA3, PDIA4, PDIA5, PDLIM5, PDXDC1, PEBP1, PECR, PEF1, PEG10, PEG3, PFAS, PFKL, PFN1, PGAM1, PGAM4, PGD, PGK1, PGM1, PGM3, PHB2, PHF14, PHF3, PHF8, PHGDH, PHKB, PHRF1, PHYH, PHYHIPL, PIAS1, PICALM, PIGT, PIK3CB, PIN4, PIPOX, PITPNB, PKLR, PKM, PLCG1, PLD1, PLIN2, PLK1, PLOD1, PLOD2, PLXNB2, POLDIP3, POLR1A, POLR2A, POLR2B, POLR2G, POLR3C, PON1, POR, POTEE, PPCS, PPIA, PPIAL4D, PPIB, PPP1R10, PPP2CA, PPP4R2, PPP6R2, PRDM10, PRDX1, PREP, PRIM2, PRKCA, PRKDC, PRMT1, PRORP, PRPF31, PRPF4, PRPF40A, PRPF8, PRR14, PRRC2C, PRXL2A, PSAT1, PSIP1, PSMA1, PSMA3, PSMA4, PSMA8, PSMB1, PSMC1, PSMC2, PSMC6, PSMD11, PSMD2, PSME2, PSME3IP1, PSMG2, PSPC1, PTBP1, PTBP3, PTCD3, PTEN, PTGES2, PTGES3, PTPA, PTPN1, PTPN11, PTPN9, PTPRK, PTTG1IP, PUF60, PUM2, PUS1, PXN, PYCR1, PYCR2, PYGB, PYGL, QPRT, QRICH2, RAB10, RAB14, RAB17, RAB1A, RAB21, RAB2B, RAB35, RAB3C, RAB3GAP2, RAB7A, RAB8A, RACK1, RAD50, RAE1, RALB, RALY, RAN, RANBP2, RANBP3, RAP1A, RAP2B, RAP2C, RAPGEFL1, RARS1, RBBP6, RBIS, RBM14, RBM19, RBM25, RBM28, RBM5, RBM6, RBM8A, RBMX, RCC2, RDH11, RDX, REEP3, REEP5, RETREG3, RETSAT, RFC1, RHOB, RHOC, RIF1, RNF114, RNF213, RNF25, RNMT, RNPS1, RO60, ROCK2, RPA1, RPL10A, RPL12, RPL13, RPL13A, RPL14, RPL18, RPL18A, RPL23, RPL23A, RPL24, RPL26, RPL27, RPL28, RPL29, RPL3, RPL30, RPL32, RPL34, RPL35, RPL35A, RPL37, RPL4, RPL5, RPL6, RPL7, RPL7A, RPL7L1, RPL8, RPL9, RPLP0, RPN1, RPS11, RPS13, RPS15A, RPS16, RPS17, RPS18, RPS19, RPS2, RPS20, RPS23, RPS24, RPS29, RPS3, RPS3A, RPS4X, RPS5, RPS6, RPS6KA1, RPS6KA2, RPS6KA6, RPS7, RPS9, RPSA, RPTOR, RRBP1, RREB1, RRM1, RRM2, RRN3, RRP12, RSF1, RSL1D1, RSRC2, RTCB, RTF2, RTN3, RTN4, RTTN, RXRB, S100A10, S100P, S100PBP, SACM1L, SAE1, SAFB, SAFB2, SAP18, SAR1B, SART3, SBDS, SC5D, SCAF11, SCAF4, SCARB1, SCCPDH, SCD, SCFD1, SCP2, SCYL1, SDHB, SDHC, SEC11C, SEC23A, SEC23B, SEC23IP, SEC24C, SEC24D, SEC31A, SEC61A1, SEC62, SEC63, SEPTIN7, SEPTIN8, SEPTIN9, SERBP1, SERF2, SERINC3, SERPINA1, SERPINB1, SERPIND1, SERPINE1, SERPINF2, SERPINH1, SESTD1, SF1, SF3A1, SF3A2, SF3A3, SF3B1, SFN, SFPQ, SFSWAP, SGPL1, SH3BP4, SH3GL1, SHMT2, SIN3A, SIRT5, SKIC3, SKP1, SLC12A4, SLC12A6, SLC16A1, SLC16A3, SLC20A1, SLC22A3, SLC25A1, SLC25A10, SLC25A3, SLC25A42, SLC25A5, SLC25A6, SLC27A2, SLC29A1, SLC2A3, SLC30A7, SLC35B2, SLC38A2, SLC39A14, SLC39A7, SLC3A2, SLC43A2, SLC6A8, SLC75A1, SLC7A5, SLTM, SLU7, SMARCA1, SMARCA4, SMARCA5, SMARCC1, SMARCC2, SMARCD2, SMC2, SMC4, SMCHD1, SMNDC1, SMU1, SND1, SNRNP200, SNRNP48, SNRPB2, SNRPD2, SNU13, SON, SORBS3, SP100, SPART, SPATS2L, SPEN, SPPL2A, SPTBN1, SPTBN2, SPTBN4, SPTLC1, SQLE, SQOR, SQSTM1, SRP14, SRP54, SRP72, SRP9, SRPRA, SRRT, SRSF1, SRSF3, SRSF7, SSB, SSR1, SSR3, SSRP1, ST13, ST6GAL1, STARD7, STAT3, STAT6, STAU1, STIM1, STMN2, STRAP, STRIP1, STX18, STXBP3, SUCLG1, SULT1A1, SULT1A3, SULT2A1, SUMO3, SUN2, SUPT16H, SUPT6H, SUPV3L1, SYMPK, SYNCRIP, TAF15, TAGLN, TALDO1, TARDBP, TARS1, TBCA, TBL2, TBX3, TCAF1, TCEA1, TCEA3, TCEAL9, TCOF1, TCP1, TECR, TELO2, TERF2, TES, TF, TFAM, TFB2M, TFPI, TFRC, TGFBR3L, THAP11, THOC2, THOC5, THRAP3, THUMPD1, THYN1, TIAL1, TIMELESS, TIMM44, TKFC, TKT, TLE4, TLN1, TLN2, TM7SF2, TM9SF3, TM9SF4, TMA7, TMCO1, TMED10, TMED2, TMEM178B, TMEM209, TMEM214, TMEM263, TMEM33, TMSB10, TMT1B, TMX2, TOMM40, TOMM70, TOP1, TOP2A, TOP2B, TOPBP1, TPI1, TPP2, TPRG1L, TPT1, TPX2, TRAM1, TRAP1, TRIAP1, TRIM24, TRIM25, TRIM33, TRIP12, TRIR, TSFM, TSTD2, TTC1, TTC21B, TTC39C, TTF2, TTK, TTLL5, TTN, TUBA1B, TUBB2A, TUBB3, TUBGCP2, TUFM, TUT4, TWF2, TXLNA, TXN, TXNDC9, TXNIP, TYMS, U2AF2, U2SURP, UAP1, UBA1, UBA2, UBAP2L, UBC, UBE2D1, UBE2I, UBE2M, UBE2T, UBL5, UBR2, UBR4, UBR5, UBXN4, UGDH, UGGT1, UGGT2, UGP2, UGT2B15, UPF1, USO1, USP14, USP24, USP25, USP3, USP34, USP36, USP48, USP7, USP8, USP9X, UTP20, UTP3, VAMP8, VAPB, VARS1, VARS2, VASP, VAT1, VBP1, VCL, VCP, VCPIP1, VDAC2, VDAC3, VIL1, VPS16, VPS26A, VPS29, VPS4B, VPS52, VRK1, VWA3A, WARS1, WBP11, WBP2, WDHD1, WDR26, WDR43, WDR45B, WDR48, WNK1, XDH, XPO1, XRCC5, XRCC6, XRN2, YARS1, YBX1, YBX3, YIPF5, YTHDC1, YTHDF3, YWHAB, YWHAE, YWHAG, YWHAZ, ZC3H15, ZC3H18, ZCCHC3, ZFAND6, ZFR, ZFX, ZFYVE26, ZMPSTE24, ZNF207, ZNF334, ZNF41, ZNF512B, ZNF621, ZNF675, ZRANB2

Column: SC-007-C5SC03826J-s004.xlsx-Quant-Table_S3_-_The_half-lives_of_803_newly_synthesized_proteins_in_the_S_phase_were_quantified
Caption: Click here for additional data file
Genes (797): A2M, AARS1, ABAT, ABCC2, ABCE1, ABCF1, ABCF2, ABHD10, ABI2, ACAA2, ACAD9, ACADSB, ACADVL, ACAT2, ACBD5, ACIN1, ACLY, ACOT13, ACOT2, ACSF2, ACSL3, ACSL4, ACSS2, ACSS3, ACTA2, ACTN4, ADNP, ADPGK, AFG3L2, AFP, AGK, AHCY, AHNAK, AHSA1, AIFM1, AK2, AK3, AKAP1, AKR1C3, ALDH1A1, ALDH1B1, ALDH2, ALDH3A2, ALDH4A1, ALDH5A1, ALDH6A1, ALDH7A1, ALDOA, ANXA4, ANXA5, ANXA6, AP1B1, AP2A2, AP2B1, AP2M1, AP3B1, AP3D1, APMAP, APOB, ARCN1, ARFGAP3, ARFGEF1, ARHGAP1, ARHGAP18, ARL5B, ARL6IP1, ARMC1, ARPC1B, ARPC2, ARPC3, ASCC3, ASNS, ASPH, ATAD1, ATIC, ATP1A1, ATP1B1, ATP2A2, ATP5F1B, ATP5MG, ATP5PO, ATP6V1A, ATP6V1E1, ATXN2L, BAIAP2, BCAP31, BCL2L2, BCLAF1, BPTF, BTF3, BUB3, BZW1, C3, C4A, C4BPA, CAD, CALM1, CAND1, CANX, CAP1, CBLL1, CBX5, CCDC59, CCN2, CCNB1, CCT3, CCT4, CCT5, CCT6A, CCT7, CCT8, CDC25C, CDK1, CDK13, CDV3, CENPM, CFDP1, CFI, CFL1, CHCHD2, CHCHD3, CHD4, CHLSN, CKAP4, CKAP5, CLIC1, CLIC5, CLINT1, CLPX, CLTC, CNN2, CNN3, CNP, COBLL1, COLGALT1, COPA, COPB1, COPG1, COX4I1, COX5B, COX6C, COXFA4, CP, CPSF6, CRAT, CRKL, CS, CSDE1, CSE1L, CSNK1A1, CSRP1, CTNNA1, CTNNA2, CTNNB1, CTNND1, CTPS1, CTSA, CTSB, CTSD, CUL1, CUL2, CUL3, CUL4B, CUL7, CYP27A1, CYP51A1, DCXR, DDB2, DDOST, DDX1, DDX17, DDX18, DDX21, DDX24, DDX3X, DDX41, DDX42, DDX46, DDX56, DDX6, DECR1, DEK, DENND4A, DHCR24, DHRS2, DHRS3, DHX30, DHX37, DHX38, DHX9, DIP2B, DKC1, DNAJA1, DNAJA2, DNAJA3, DNAJB1, DNAJB11, DNAJC9, DNM2, DSP, DYNC1H1, DYNC1I2, ECHS1, ECI2, EEF1A2, EEF2, EFHD2, EHBP1, EHHADH, EIF1AX, EIF2S2, EIF3E, EIF3H, EIF3L, EIF4A1, EIF4A2, EIF4A3, EIF4B, EIF4G1, EIF4G2, EIF5, EIF5B, EMC8, EMG1, EML4, ENO1, ENO3, ENSA, EPB41L2, EPHX1, EPRS1, ERBB3, ERO1A, ERP29, ESD, ESF1, ESRRA, EWSR1, EXOSC10, EZR, F5, FABP1, FADS2, FAM169A, FANCI, FARP1, FASN, FDFT1, FDPS, FERMT2, FGA, FGG, FH, FKBP4, FLII, FLNA, FLNB, FLNC, FN1, FOXP4, GAK, GANAB, GAPDH, GBE1, GCN1, GDI2, GFPT1, GGH, GHITM, GLOD4, GLS, GLUD1, GMPS, GNB3, GNL3, GNL3L, GOLGA5, GOT1, GOT2, GPC3, GPHN, GPT2, GRB2, GSR, GSTO1, GTPBP4, GYG1, H1-0, H1-10, H1-2, H1-3, H1-4, H1-5, H2BC18, H3C1, H6PD, HADH, HADHA, HADHB, HCFC1, HDGF, HDLBP, HGS, HIBADH, HKDC1, HM13, HMGB1, HMGB2, HMGCL, HMGCLL1, HMGCS1, HMGN1, HMGN2, HNMT, HNRNPA2B1, HNRNPA3, HNRNPAB, HNRNPC, HNRNPD, HNRNPDL, HNRNPK, HNRNPM, HNRNPR, HNRNPU, HNRNPUL2, HP1BP3, HPD, HSD17B4, HSDL2, HSP90AA1, HSP90AB1, HSP90B1, HSPA4, HSPA8, HSPA9, HSPD1, HSPE1, HUWE1, HYOU1, IARS1, IARS2, IDH1, IDH2, IDH3B, IDI1, IFITM3, IGF2BP1, IGFBP1, ILF2, ILF3, IMMT, IMPDH2, IQGAP1, IQGAP2, IST1, ITPR2, IVD, JUP, KDM3A, KDM4C, KEAP1, KHDRBS1, KHSRP, KIAA1217, KIF20B, KIF2C, KIF4A, KPNB1, KRT18, KRT6C, KRT8, KTN1, LAP3, LARP1, LARP4, LASP1, LDHA, LENG8, LETM1, LIG1, LRPPRC, LSS, LYPLA1, LYPLAL1, MACROH2A1, MAGED1, MAGED2, MALT1, MAN1A1, MAP4, MAT1A, MAT2A, MATR3, MCM3, MCTS1, MDH1, MESD, METAP2, MIA3, MICU1, MINK1, MKI67, MORF4L1, MOV10, MRPS18B, MRPS27, MRPS5, MRTO4, MSH6, MTCH1, MTCH2, MTHFD1L, MTPN, MTTP, MVP, MYH10, MYH11, MYH9, MYO15B, MYO5C, NAA50, NACA, NAPB, NARS1, NCAPG, NDUFS2, NELFB, NGEF, NIPSNAP2, NNT, NOL7, NOL9, NOLC1, NOP2, NOP56, NOP58, NPM1, NQO1, NRAS, NSF, NSUN5, NUCLEOLIN, NUDC, NUMA1, NUP98, NUSAP1, OAT, OGDH, OLA1, OMA1, P4HA1, PABPC1, PABPC4, PACS1, PACSIN2, PAFAH1B1, PAICS, PAPOLA, PAPSS1, PARK7, PARP1, PCBP4, PCID2, PCK1, PCYOX1, PDE12, PDIA3, PDIA4, PDIA5, PDLIM5, PDXDC1, PEBP1, PECR, PEG10, PEG3, PFAS, PFKL, PFN1, PGAM1, PGAM4, PGD, PGK1, PGM1, PGM3, PHB2, PHGDH, PHYH, PICALM, PIN4, PKLR, PKM, PLIN2, PLK1, PLOD1, PLOD2, POLR2A, POR, POTEE, PPIA, PPIB, PPP1R10, PPP2CA, PPP6R2, PRDM10, PRDX1, PRKCA, PRKDC, PRMT1, PRPF31, PRPF4, PRPF8, PRRC2C, PRXL2A, PSAT1, PSMA1, PSMA3, PSMA4, PSMA8, PSMB1, PSMC1, PSMC2, PSMD2, PTBP1, PTBP3, PTGES3, PTPN1, PTPRK, PTTG1IP, PUF60, PUS1, PYCR1, PYGL, RAB10, RAB14, RAB17, RAB1A, RAB3C, RAB7A, RAB8A, RACK1, RAE1, RALB, RAN, RANBP2, RANBP3, RAP2B, RAP2C, RAPGEFL1, RBM14, RBM19, RBM25, RBM28, RBM6, RBM8A, RBMX, RCC2, RDH11, RDX, REEP3, RETSAT, RFC1, RHOC, RIF1, RNMT, ROCK2, RPA1, RPL10A, RPL12, RPL13, RPL13A, RPL23, RPL23A, RPL24, RPL29, RPL3, RPL32, RPL34, RPL35, RPL35A, RPL37, RPL4, RPL5, RPL6, RPL7, RPL7A, RPL7L1, RPL8, RPL9, RPN1, RPS11, RPS16, RPS18, RPS2, RPS23, RPS3, RPS3A, RPS4X, RPS5, RPS6, RPS6KA1, RPS6KA2, RPS6KA6, RPS7, RPSA, RRBP1, RREB1, RRM1, RRN3, RRP12, RSL1D1, RTF2, RTN3, RTN4, RXRB, SAE1, SAFB, SAP18, SAR1B, SART3, SBDS, SC5D, SCAF11, SCARB1, SCD, SCP2, SCYL1, SDHC, SEC23A, SEC23B, SEC24C, SEC24D, SEC31A, SEC61A1, SEC63, SEPTIN7, SEPTIN9, SERPINA1, SERPINE1, SERPINH1, SF3A3, SF3B1, SFN, SFPQ, SFSWAP, SGPL1, SH3GL1, SHMT2, SIN3A, SIRT5, SKIC3, SKP1, SLC12A4, SLC16A1, SLC16A3, SLC20A1, SLC22A3, SLC25A1, SLC25A3, SLC25A42, SLC25A6, SLC29A1, SLC2A3, SLC38A2, SLC3A2, SLC43A2, SLTM, SMARCA1, SMARCA5, SMARCC1, SMARCD2, SMC2, SND1, SNRNP200, SNRPB2, SPATS2L, SPTBN1, SPTBN4, SPTLC1, SQLE, SRP14, SRP54, SRP72, SRPRA, SRRT, SRSF3, SRSF7, SSB, SSR1, SSRP1, STARD7, STAT3, STAT6, STAU1, STIM1, STMN2, STRAP, STRIP1, SUCLG1, SULT1A1, SULT1A3, SULT2A1, SUMO3, SUPT16H, SUPT6H, SUPV3L1, SYMPK, TAF15, TALDO1, TARS1, TBCA, TCAF1, TCEA1, TCOF1, TCP1, TECR, TELO2, TF, TFAM, TFPI, TFRC, THOC2, THRAP3, TIAL1, TIMELESS, TKFC, TLE4, TLN1, TM9SF3, TM9SF4, TMA7, TMED10, TMED2, TMEM214, TMSB10, TMX2, TOMM70, TOP1, TOP2A, TOP2B, TPI1, TPT1, TPX2, TRAP1, TRIM25, TRIM33, TRIR, TSFM, TUBA1B, TUBB2A, TUBB3, TXLNA, U2AF2, UBA1, UBA2, UBAP2L, UBC, UBE2M, UBE2T, UBL5, UBR4, UBXN4, UGDH, UGGT1, UPF1, USO1, USP14, USP48, USP7, USP9X, VAPB, VARS1, VAT1, VBP1, VCL, VCP, VDAC2, VDAC3, VIL1, VPS29, VPS52, WARS1, WBP11, WBP2, WDR43, XDH, XPO1, XRCC5, XRCC6, XRN2, YARS1, YBX1, YBX3, YWHAE, YWHAG, ZFR, ZMPSTE24, ZRANB2

Column: SC-007-C5SC03826J.nxml--Gene_symbol
Caption: protein synthesis. Half-lives of a group of eukaryotic translation initiation factors were listed in **Table 1**  Examples of half-lives measured for eukaryotic translation initiation factorsThis workEIF1AXEIF2S2EIF3EEIF3HEIF3LEIF4A1EIF4A2EIF4A3EIF4BEIF4G1EIF4G2EIF5B
Genes (12): EIF1AX, EIF2S2, EIF3E, EIF3H, EIF3L, EIF4A1, EIF4A2, EIF4A3, EIF4B, EIF4G1, EIF4G2, EIF5B

Column: SC-007-C5SC03826J-s003.xlsx-Ident-Table_S2_-_137_newly_synthesized_transcription_factors_were_identified_in_the_S_phase
Caption: Click here for additional data file
Genes (137): ADNP, AFF1, APEX1, ARID1A, ARID1B, ASCC3, ASH2L, BARD1, BAZ1B, BCLAF1, BTF3, BZW1, CEBPZ, CENPB, CHD2, CHD4, CHD7, CSDE1, CTNNB1, CTNNBIP1, DDB2, DDX5, DEK, DENND4A, DHX38, DIDO1, DNMT1, EIF5B, ENO1, ESRRA, EWSR1, FOXK2, FOXP4, FUBP1, GTF2F1, GTF2I, GTF3C1, GTF3C2, H1-0, H1-10, H1-2, H1-3, H1-4, H1-5, HCFC1, HDGF, HMGA1, HMGA2, HMGB2, HMGN1, HMGN2, ILF2, ILF3, JARID2, KHDRBS1, KHSRP, MATR3, MCM3, MCM5, MRTFB, MTA1, MYBBP1A, NAP1L4, NFXL1, NME2, NPM1, PA2G4, PAPOLA, PARP1, PDCD11, PEG3, PHB2, PHF14, PHF3, PHF8, PIAS1, POLR1A, POLR2A, POLR2B, POLR2G, POLR3C, PRDM10, PSIP1, RBM14, RBMX, RFC1, RNPS1, RREB1, RXRB, SAFB, SAFB2, SAP18, SF1, SFPQ, SIN3A, SIRT5, SMARCA1, SMARCA4, SMARCA5, SMARCC1, SMARCC2, SMARCD2, SND1, SP100, SPEN, SSB, SSRP1, STAT3, STAT6, SUPT16H, SUPT6H, TAF15, TARDBP, TBX3, TCEA1, TCEA3, TCOF1, THRAP3, TIAL1, TIMELESS, TOP2B, TRIM24, TRIM25, TRIM33, TTF2, UPF1, WBP11, WDHD1, XRCC5, XRCC6, YBX1, YTHDC1, ZFX, ZNF207, ZNF334, ZNF41, ZNF675
